Paper: PMC8299566
Gene lists read by software from the paper's tables and supplementary files (Rummagene). Names were converted to human gene symbols, whatever the organism studied; row order is not kept.

Column: fimmu-12-679509.nxml--Unnamed_0
Caption: of activation-associated ILC2 markers, including KLRG1, IL-25R, integrins and chemokine receptors as summarized in **Table 1**  Summary of surface marker expressions on naïve and IL-33 treated (+IL-33) lung and liver ILC2sCD25KLRG1IL25RCX3CR1CCR7CCR3CCR4CXCR4CCR2CXCR3CCR1CXCR6CCR9ITGαEITGβ7ITGαLITGβ1ITGβ3ITGαvITGβ2ITGα4
Genes (11): CCR4 CXCR3 CCR3 CXCR6 CX3CR1 CCR7 CXCR4 CCR1 KLRG1 CCR9 CCR2
